Paper: PMC11252104
Source: Rummagene, which extracts columns of genes from supplementary tables. Genes are given as human symbols even where the study used another organism, and not in the table's order.

Column: 12672_2024_1147_MOESM3_ESM.xlsx-mitochondria-related_genes-Totals_of_1_136_mitochondria-related_genes
Genes (1134): EXD2, ATP5F1E, ACSS1, C8orf82, ATAD1, PCCA, SLC25A33, MRPS14, NUDT9, MRPL18, GATM, MRPL57, RECQL4, ACACA, IARS2, AK4, TK2, PYCR2, NIT1, STOM, MRPL19, EXOG, COQ7, PNPO, AGXT2, NDUFS6, GOT2, DNLZ, GLYAT, LYRM7, PRELID3A, DIABLO, CPOX, MRM3, MFN1, ACSM1, NIPSNAP3B, NIPSNAP3A, SLC25A35, PAM16, CMC2, TXNRD1, NDUFB5, SLC25A32, SLC25A13, NSUN2, MICOS13, MT-ND4, CRLS1, ACSL6, MRPL43, ACCS, COQ8B, MPC1, GUF1, IMMP1L, CAT, DUS2, SLC25A26, OPA1, OAT, LYRM9, MRPS21, TIMM44, TMEM205, FASTKD1, ABAT, POLG2, SLC25A5, MRPL46, PINK1, ACSM3, COMT, GDAP1, SLC25A11, ADHFE1, GLS2, SIRT5, PDHB, FABP1, NLRX1, MRPL3, SLC25A18, MRPS25, POLRMT, ACSM4, ADCK2, ISCA1, HADH, OXCT1, SPIRE1, CLPX, YBEY, RMDN1, PDSS1, TRMU, PYCR1, MYG1, PDE2A, MUL1, NAXE, GATC, MAOA, ELAC2, MRPS15, BCL2L2, PMPCB, NDUFAF6, SLC25A19, CISD1, ATP5MF, SLC25A39, MCUB, OCIAD1, NDUFB8, UQCRQ, MRPL12, STYXL1, MTHFD2, CYB5R3, MRPS27, TMEM65, GPAT2, PRELID1, GADD45GIP1, TSTD1, TOMM5, SDSL, MRPS12, MOCS1, PRELID2, UQCRFS1, OXR1, PEX11B, NDUFAF2, SIRT4, HMGCS2, MIMS1, NSUN4, GRHPR, MRPL34, HAO2, DNAJA3, NDUFA12, MRPL32, ACSF2, ACAD9, DNAJC4, NDUFS5, C15orf61, MFF, NUDT19, MGST3, CDK5RAP1, ACOT11, BCL2L13, SYNJ2BP, ACSM2A, STX17, ALAS2, ARMC10, SPHKAP, GRPEL2, ATPSCKMT, TFAM, MRPL33, TOMM6, NLN, PTPMT1, MTRFR, NDUFA13, PLD6, TMEM143, ABCB7, NDUFAF1, AGK, GTPBP10, SDHD, MTFR1L, SDHA, OPA3, PTRH2, COQ4, POLB, TFB2M, MRPL24, MRPL2, CHDH, LYPLAL1, SMIM8, UQCC3, ALDH1L1, LRPPRC, RIDA, SERAC1, PDP2, MRPS18A, MTX2, NUDT8, SUPV3L1, XPNPEP3, FOXRED1, ACADM, PIGBOS1, MRPL53, GCAT, PRIMPOL, MPC2, NDUFAF3, SLC25A3, HTRA2, PTRH1, HINT3, QDPR, MRPL28, ATP23, LYRM2, ALDH4A1, LIAS, ALDH18A1, MRPL30, MRPL50, ACADS, ME2, BNIP3, CCDC51, MRPS9, CYP11B2, MRPL41, MT-ATP6, AARS2, SLC25A48, BID, PGS1, MRPL14, TIMM10, TMEM126A, MTERF2, TIMCC, MRPL22, ISOC2, CKMT2, CROT, C5orf63, TIMM21, MMADHC, ALDH2, MTRF1L, ACSM5, PHB2, ACSL1, FASTKD2, MCAT, DNAJC28, SCO2, EFHD1, RAB24, ALDH3A2, CPT1B, MRPL44, MRPL27, NDUFB9, DLST, PITRM1, SMIM20, SLC25A44, GATB, DHX30, HMGCL, ABCD2, MGARP, THG1L, IDH3G, MTFMT, GOLPH3, GRSF1, AKAP10, TEFM, SFXN4, SAMM50, BCKDK, TIMM10B, ATP5F1D, RFK, DHTKD1, REXO2, NIPSNAP2, DNM1L, CHCHD7, SND1, LDHB, MRPL35, ACAD8, COX6A2, NDUFS8, COX18, GTPBP6, LIG3, COX6A1, ATP5MK, SFXN1, ACACB, CPT1C, FUNDC1, MTARC1, SDHAF4, MRPL16, GPD2, LYPLA1, COX10, CYB5B, SELENOO, DBI, PICK1, L2HGDH, METTL5, NFS1, ATPAF1, DGUOK, TOMM20L, MRPL36, WARS2, NRDC, PLSCR3, ATAD3B, CCDC90B, CCDC127, MRPS28, NDUFA10, ACOT2, PRORP, FAM162A, COQ5, PARL, MRPS18C, PRDX4, TOMM40, CEP89, NBR1, MRPL37, NDUFB4, COQ6, SMDT1, GFM2, COA4, TSPO, PDF, DLAT, MT-CO1, LACTB2, TST, MRPL55, RPIA, PARS2, HIGD2A, PET117, ACADVL, FAM185A, PRDX2, MRPL21, RMND1, PRDX5, PNPT1, NDUFAB1, ROMO1, NAGS, FASTKD4, BCL2L1, PRXL2A, PISD, ARMCX2, LYRM4, UCP3, BCS1L, DARS2, THEM4, GLUD1, GRPEL1, TMEM126B, DMAC2L, TMEM70, CRYZ, ACAD10, MRPL9, MPST, MFN2, PRODH2, MSRA, CHCHD10, FECH, CMC1, PDK2, HINT2, CHCHD4, PARK7, FBXL4, PIF1, GUK1, COX8A, OTC, RMDN3, STOML2, SIRT3, PUS1, OCIAD2, MRM2, RBFA, FXN, SUCLG1, HSPD1, OGDHL, TMEM186, MIGA1, TIMM50, PDSS2, YARS2, TIMM13, MTG1, ACOT13, TCAIM, GLS, BPHL, LETM2, COXFA4, NDUFB1, MRPS7, SLC25A30, AMACR, PRODH, CKMT1B, COX19, CASP9, RCC1L, GPAM, MRPL42, MTHFS, TIMM9, COA8, TOP1MT, ACO2, EPHX2, NDUFB7, VWA8, IMMT, TRUB2, ACADL, SCO1, CASP8, MYO19, ACSS3, TOMM22, PPIF, AKR7A2, FUNDC2, TIMM17A, ETFRF1, POLDIP2, APEX1, NARS2, BOLA1, NDUFV1, FAHD2A, NIPSNAP1, BCL2A1, AKR1B10, AFG1L, LIPT2, SLC25A10, MSRB2, TIMM23, ATP5MG, LONP1, TOMM70, RHOT1, NAXD, DDX28, SLC25A34, CHCHD6, NSUN3, SLC25A23, NDUFB11, MCCC2, SERHL2, MCCD1, TAMM41, COX5B, PAICS, DHRS2, MRPL52, AGPAT5, GATD3, TSFM, PNKD, ARMCX1, CHCHD2, CRY1, HSD17B10, MRPS26, METTL15, KMO, MRPL38, BCL2, SLC25A36, ABCB10, RDH13, MRPL40, NDUFB6, DHODH, SUGCT, PPTC7, ECI1, MTIF3, PDHA1, TDRKH, COX17, TRAP1, AK2, TUFM, PRDX3, SDHB, MRPS24, BBC3, NUDT2, MTERF4, PDE12, PRKN, SLC25A51, POLQ, FKBP8, HSD17B4, TOMM34, DNAJC30, NTHL1, NDUFS2, RPUSD4, MT-ND6, MTCH1, MRPS2, MAOB, PCK2, UQCRB, MRPL4, ACOD1, NGRN, DMPK, TFB1M, NDUFS7, OXLD1, TACO1, BCAT2, VDAC1, D2HGDH, PDHA2, IVD, COX14, GSTK1, NDUFAF8, FTH1, MT-CO3, ETFB, CYP27B1, HEBP1, HARS2, VDAC2, MTERF3, CPT1A, PDK4, UNG, DBT, TRMT61B, SLC25A1, ATP5F1B, PPOX, BDH1, ENDOG, COX6B2, KARS1, NFU1, COA1, FMC1, SDHAF1, MT-ND2, SFXN3, NMNAT3, GLRX2, NDUFA9, MRPS35, KYAT3, SUOX, MPV17L2, COA6, AKAP1, MSRB3, SLC25A27, TSTD3P, NT5M, MT-CYB, ATP5PB, TOMM20, STAR, MRPS6, FAHD1, ARG2, PCBD2, SLC25A28, MTHFD1L, MECR, NME4, FASTKD3, ADCK5, CMC4, ACOT7, MRPL13, SLC25A41, GLRX5, MMUT, YME1L1, NDUFA2, ECHS1, NDUFS3, MRPL10, SLC25A12, EHHADH, PXMP2, MACROD1, PTCD3, MRPL51, BAD, ATP5ME, CISD3, ANTKMT, ABCD1, PDP1, UCP1, SLC25A25, HSPE1, PYURF, GLOD4, AMT, CSKMT, NT5DC3, AGPAT4, NDUFC1, GFER, MRPL39, MARS2, UQCC2, MTHFD2L, CASP3, SOD1, MRPS17, ISCU, ATP5MJ, MRPS23, NDUFAF4, PRKACA, ARMCX6, IBA57, ARMCX3, ALDH6A1, MRPS11, PTCD1, BOK, ECHDC3, OXA1L, COMTD1, MCEE, PHYH, FASTKD5, COX7A2, TXN2, MMAA, MTFP1, NDUFB10, CA5A, ACADSB, C6orf136, ATP5MC2, PLPBP, PTGR3, SLC25A31, ISCA2, SDHAF2, NDUFV2, ETHE1, STARD7, ECHDC1, ADCY10, SLC25A38, MRPS31, CHCHD5, ATPAF2, FARS2, NDUFB3, FPGS, PDK1, AADAT, RAB5IF, AK3, DNAJC11, ERAL1, MT-ND4L, LETM1, MTFR2, AIFM2, SLC25A24, DNAJC15, MRPS16, RTL10, IDI1, SLC25A53, SLC25A16, GSTZ1, COX6C, HSDL1, NDUFA6, PDK3, PABPC5, SFXN5, PGAM5, CKMT1A, HCCS, MICU2, ATP5PD, FDX1, CHPT1, MRPL47, C2orf69, BCKDHA, MT-ND3, GTPBP3, NOCT, LARS2, NIT2, BLOC1S1, RTN4IP1, MIGA2, GPX4, PRSS35, TRMT10C, SQOR, DNAJC19, TIMM8A, CYP24A1, GARS1, SLC8B1, ABHD10, SARDH, CHCHD1, ARL2, SLC25A45, CYP11B1, MCRIP2, PNPLA8, NDUFA3, MRPL58, HIBCH, TRIT1, HAGH, TMEM14C, COQ10A, ALDH1L2, NADK2, ETFBKMT, MRPL23, HPDL, SLC25A15, SLC25A6, VPS13D, RNASEH1, NOA1, LACTB, CRAT, FDX2, SSBP1, COQ2, COX4I2, SPATA19, MTFR1, HADHA, FLAD1, PDPR, MGME1, GLUD2, NUDT13, MAVS, QTRT1, MCL1, SPATA20, DMAC1, CLPB, SPR, COX15, RSAD1, OXNAD1, APOO, DHRS7B, ARF5, COX8C, MRPS18B, MPC1L, IDH2, TMLHE, IDH3A, MICOS10, BNIP3L, OXCT2, ME3, COX16, POLG, RPUSD3, TIMM17B, HINT1, COA3, RHOT2, AGXT, OMA1, NDUFS4, CA5B, TIMM29, ALDH7A1, SLC25A14, MT-ATP8, UQCR11, GPX1, COQ10B, CPT2, PTGES2, MPV17, GPT2, PRDX6, THEM5, MRRF, MUTYH, SCP2, MICU1, LETMD1, MMAB, FH, BCL2L11, NDUFA7, HDHD5, CLPP, THNSL1, ABHD11, FDPS, NDUFAF7, ATP5MC3, NIF3L1, FHIT, MICU3, SLC25A42, NT5DC2, CPS1, ALKBH1, PHB1, MPV17L, COX7C, ACSM2B, OSGEPL1, MTRES1, COX7B, MIEF1, ANGEL2, OSBPL1A, NDUFAF5, TRMT5, COX6B1, ACLY, DMGDH, DTYMK, MRPL17, BCO2, SLC25A4, SLC30A9, FASN, ALKBH7, RARS2, OGG1, PTCD2, PRELID3B, VARS2, PDHX, ECSIT, TOMM40L, DHRS4, MRPL48, PANK2, SUCLG2, COA5, TWNK, UCP2, CBR4, PPM1K, SLC25A29, GSR, NDUFA5, DUT, SARS2, ACAT1, PET100, NDUFA1, MT-ND5, CYCS, DNA2, DMAC2, METTL8, TRMT2B, TXNRD2, PREPL, MRPL45, AFG3L2, ATAD3A, ECI2, NDUFV3, CLYBL, ETFA, LIPT1, CHCHD3, NUDT6, OXSM, FKBP10, ATP5F1C, MTO1, HTATIP2, BAK1, ACP6, HSDL2, GCDH, OGDH, DGLUCY, MRM1, NME6, HTD2, UQCR10, DAP3, SPG7, GLDC, DCXR, MTIF2, USP30, UQCRH, SEPTIN4, ETFDH, ABCD3, MRPL20, SETD9, SLC25A52, VDAC3, MTG2, SPHK2, MRPS34, MTX1, MRPL54, SLC25A20, ALDH9A1, MTPAP, TRIAP1, TTC19, APOOL, FIS1, ATP5PF, ABCA9, TARS2, TRNT1, MRPS5, SPRYD4, ALDH5A1, PXMP4, TMEM177, GHITM, METTL17, CYC1, SLC25A40, SLC25A22, SFXN2, AURKAIP1, MRPS22, ACOT9, NDUFC2, TIMMDC1, ATP5MC1, BOLA3, MIEF2, HEMK1, COX7A1, SDR39U1, TOMM7, HSCB, ACAA1, PMAIP1, PPA2, COA7, MRPS10, SURF1, KGD4, CARS2, MCCC1, LYRM1, HSPA9, ACAA2, ASPNAT, LDHAL6B, SDHC, ALDH1B1, AASS, DECR1, TRMT1, SNAP29, SPTLC2, HSD17B8, QRSL1, EARS2, MRPS33, MLYCD, METAP1D, C1QBP, HIGD1A, ATP5MF-PTCD1, MRS2, SLC25A47, MALSU1, COX7B2, METTL4, PMPCA, TMEM11, SHMT2, YRDC, ATP5IF1, MTCH2, NUDT5, PCCB, MRPL15, UQCRC2, BAX, DELE1, COX20, AGMAT, BCL2L10, MRPL11, HIBADH, IFI27, PC, SLC25A21, AIFM3, COX7A2L, SLC25A37, MIPEP, MTRF1, COX11, TOP3A, IDH3B, GLYCTK, ATP5F1A, BIK, MT-CO2, MRPS30, BCKDHB, SDHAF3, FASTK, COASY, COQ8A, NDUFA11, HADHB, GCSH, SUCLA2, GFM1, DLD, MIX23, MAIP1, CBR3, COX4I1, CYP11A1, CMPK2, FDXR, ABCB6, FTMT, MT-ND1, IMMP2L, MRPL49, LAP3, ACAD11, MTX3, RDH14, ADCK1, NME3, ECH1, UQCC1, LDHD, AUH, NNT, MCU, MARCHF5, COQ9, MTERF1, COX5A, SLIRP, HDHD3, NDUFS1, CYP27A1, PLGRKT, NUBPL, TIMM8B, ALAS1, MIMS2, NDUFB2, UQCC4, CS, MISO1, ACSF3, NEU4, AIFM1, SLC25A43, AHCYL1, NDUFA8, COXFA4L3, HOGA1, COQ3, SOD2, MRPL1, ABCB8, ATP5PO, DCAKD, MGST1, UQCRC1, MCUR1, PUSL1, SLC25A46, TIMM22, MDH2, ECHDC2, MTARC2, DHRS1, IDE

Column: 12672_2024_1147_MOESM3_ESM.xlsx-oxidative_stress-related_genes-Totals_of_1_188_oxidative_stress-related_genes
Genes (1112): TARDBP, PRL, CDKN1B, IMMT, NCF4, BAK1, RARA, PTPN11, ADCY5, MAPK1, APOE, CHGA, C1QBP, CASP3, PTGIS, HMGB1, GFER, OXTR, PRKAA2, TRPV4, BCS1L, RB1, ELAVL1, PVALB, ITGAM, MAP3K1, CYP1A1, CYP2J2, CAMK2G, GFM2, EEF2, FMO3, ZFP36, ITPR1, MECP2, ADRB3, TRDN, ACADSB, RPS6KB1, ACE2, CD36, GSTT1, TRIB3, DNM1L, FOSB, CDK6, ZC3H12A, PRKCG, HADHA, SOD3, NOL3, SCN4B, ATM, BMP2, TEK, MTHFR, HSPA4, SIRT3, MFN2, TIMM22, E2F1, PRKG1, UCN, IRF1, NOS1AP, RPS27A, SST, CYP3A5, CYP2A6, SDHB, NDUFB9, RUNX2, TPO, MT-ND4, FMO2, STK25, PPP1R15A, KNG1, SCARA3, MTOR, TGM2, RPA1, GSTA4, CRHR2, SLC7A1, LDHA, GSTM4, NPM1, PDE5A, JAK2, ALAD, TTR, RNASE3, BRCA1, DBH, VNN1, IL17A, ENDOG, HSF1, ANGPT2, FASN, EPRS1, CALM1, ALDH1A1, TIMP1, EIF2AK4, PEX5, SERPINF1, IGF1R, EIF2S1, CYP2C9, CALCA, TP53, BRAF, MICAL1, SMAD4, KCNJ5, MMUT, IDO1, YY1, MICA, NDUFV3, UGT1A1, GCH1, HSPB1, CBS, PTPN1, BACH2, TNFSF11, SLC22A5, TUFM, PRDX1, UCN2, GJA1, NDUFB10, YBX1, REN, CHEK2, PRODH, IL1A, CAMK2A, SLPI, SENP3, SYVN1, ITGB2, GAPDH, TAFAZZIN, ACOX1, RPS6KA5, HSPD1, GLA, HBG2, CUL3, FH, MAPK12, APEX1, TRPA1, SLC6A3, MBL2, PDE4A, ACAD11, HAO1, EGF, MAPK8IP1, ATXN2L, SELP, LGALS3, IL13, MIPEP, OXSR1, MT-ATP6, ATF4, CP, MAPK7, CYP11A1, G3BP1, DLAT, PDIA2, NAT2, ERCC2, SLC25A3, EIF2AK1, GLRX2, CCL5, IL1R1, CDKN2A, AKT1, COX4I1, PTK2B, AHR, CPT2, JUNB, CD44, NDRG1, MUC1, HSP90AA1, PRDX3, FN1, IL2, MSRB1, XBP1, PPIA, BIRC5, ELK1, TPH1, MT-ND1, AKAP9, QRSL1, RELA, HMGCL, CYP17A1, SLC2A4, SORD, CRAT, HPRT1, GSR, ATXN2, HTR1A, GCK, PRKCZ, CPOX, NFKB1, PLG, OMA1, FGF1, PTK2, GUCY1A2, MICOS13, MAP2K3, ADH1C, MMP2, NGB, NOX4, IGFBP1, GFM1, PLA2G7, NTHL1, TRAF6, ABCC1, PTCD3, COL2A1, TUBA1B, RETN, SCP2, TRPM2, G6PD, MUC5AC, NR2C2, ALDH9A1, SRXN1, GPX3, PON1, TYR, MAP2K6, CALM2, NDUFS7, ASS1, GRIN2B, AGTR1, CDC25C, EGR1, FUS, PDIA3, GPX6, GUCY1A1, TTN, IREB2, PRKRA, GRB2, CYP27A1, MMP9, HBA2, PIK3CB, VIM, GTPBP3, MRPS22, SP1, RPTOR, HDAC6, AGER, GATC, BCHE, VCP, ATG9B, ATP5F1B, MAP3K20, CYP19A1, S100B, COX6B1, MT-CYB, CDK4, FMO1, PTPA, PPARG, ALB, NPC1, MRPS16, BMP6, FBXL4, STIP1, CFTR, MAPK8, HSPA9, MAPK11, PRDX6, SDHA, PPP1R15B, CTNNB1, SESN1, IDH1, TSPO, KCNQ1, GSTM1, DSP, MYBPC3, UCP1, MAPKAPK3, PINK1, MT-CO2, MDH2, MAF, LPA, TXN2, CAPN2, NOS3, EIF2AK3, GPX7, EPHA3, FOXL2, GAL, BAD, MRPL3, DES, RAC1, CACNA1A, PGD, EEF1A1, OLR1, VHL, ALDH3A2, DDX3X, CHKA, NDUFV2, BECN1, IKBKB, WARS2, SFXN4, HSPA8, HSPA13, PIK3CA, NAMPT, TMEM161A, GGT1, ATP1A3, CREB3, KRIT1, NR1I2, AHSP, ADIPOQ, XIAP, MT-ND5, LCN2, APAF1, MAPKAPK5, CHAT, NFS1, SGK1, ALDH3B1, ALPP, GATB, FOXO1, MRPS7, PLCG1, CXCL1, RAD51, IL4, LDLR, DSPP, CHCHD10, CASP8, MTR, CXCL8, USP10, GSTP1, NDUFA6, SERPINA1, GLRX, FTO, MPO, TSC2, HSPA5, TGFB2, SUOX, ADH1B, DAPK1, MT-ND2, PNKD, PPIF, CLEC4A, CYCS, CARS2, S100A9, UBB, SLC1A1, MUTYH, SMARCA4, ATP5F1A, TXNIP, TOR1A, OXR1, KCNH2, ACAD9, LMNA, SHC1, DYNLL1, COMT, ADCYAP1R1, SETD2, MCL1, RET, ATR, CRYAB, FASTKD2, TG, ISCU, C2orf69, NDUFA8, F8, GSK3B, STAT3, THBS1, SERPINE1, DLD, NEIL2, GPX1, MT-ND6, PIEZO1, NOD2, CYP4F2, MAPKAPK2, PPARGC1A, CDC42, ATF6B, F5, SRC, GSS, ADAMTS13, PRDX4, MT-ND3, PKM, FAAH, KL, VDAC1, NRF1, GHRL, PNPT1, MGST2, TRIT1, INS, SNTA1, PON3, ACADVL, SMG1, ETFA, CRLS1, HRAS, JUN, DDAH2, PTEN, MRPL12, GADD45A, PARG, IL1RAPL2, OSGIN1, NDUFAF2, CYBB, NOSIP, CDKN3, MAP3K5, PLA2G6, HMOX1, EIF4EBP1, THBD, PPP3CA, NFKBIA, RXRA, BRCA2, CDKN1A, TPM1, GPT, UQCRQ, BACE1, C9orf72, IL18, NR3C2, PPP5C, OGG1, EPHX1, C19orf12, TAMM41, HCRT, GSTA1, MAPK3, HPX, VCAM1, NOTCH3, CSF1, FASLG, ACAA1, EPHX2, SELENOK, SFPQ, ANXA2, ASL, OSGIN2, TAC1, EZH2, ODC1, ADPRS, BDNF, ICAM1, HSP90B1, NGF, EPAS1, PRKN, ALKBH1, GSTO2, AKR1C3, TLR2, LYN, GFAP, AQP1, FLT1, VIP, UCN3, SDHD, AGT, DRD1, SLC17A5, ACADM, FMO4, NR3C1, SPP1, MB, PRKD2, EARS2, GLO1, CHEK1, ELAC2, HGF, MLYCD, PDYN, NOX1, HBA1, BRF2, ALOX12, KLK3, CAV3, EHHADH, ABCA1, OPRM1, PPP1R12A, CYP2C19, NPPA, FGF2, YARS2, TNFSF10, OPA1, QDPR, IGF2BP1, SELENOP, SCARB1, OGFOD1, HDAC1, DDAH1, PECAM1, ATP2A2, PTH, MSRB3, PIK3CG, ADRB1, CASP1, SNCA, PIN1, SLC25A20, TNF, ADRB2, PSEN1, RANBP2, ARG1, STK4, MAP2K4, MAPK14, HTT, MAP3K7, NOS1, SPR, KLF2, IL6, BDKRB2, WRN, VWF, SLC25A26, HTR2A, MMP13, POR, TIPE1, GCLM, NUDT1, VCL, UGT1A6, AARS2, OXA1L, XRCC1, NOS2, ATP5F1E, PRKCA, UCHL1, GDF15, SLC18A3, CASP4, IGF1, SLC2A1, SELL, PTGS2, STAT1, PDLIM4, DLST, ZFAND1, CYGB, DYRK3, CYP1A2, TRPV1, RAF1, CD40, IFNG, RAD50, APP, NUBPL, IKBKG, KCNMA1, ROCK1, RORA, RAC2, ERCC6, LRRK2, LPL, ACADS, TFRC, GGA2, TNFRSF1A, CTSB, NDUFS4, ADCYAP1, SIRT2, CREB1, MIF, IRS1, DECR1, PML, GSTM3, CCK, GPX4, SLC25A4, MRPS34, ATXN3, MSRB2, POLG, AMBP, LEP, RPS3, HSPA1A, NDUFB7, G3BP2, CPT1A, PLAT, CHCHD4, EGFR, TRMT5, MMP1, MAPT, CYP4A11, RHOA, KHSRP, CANX, CYP2C8, APOB, CYBA, NOA1, ALOX5, STK24, CDK5, BAX, CYP3A7, PON2, HLA-B, TSFM, ESR2, MTRR, SGCB, ETFB, KDR, CDK2, GBA1, NDUFS2, SOD1, RPS6KA4, CREB3L1, CXCR4, KCNE1, NDUFB8, AOX1, NDUFA10, SESN2, TNNI3K, BCL2L11, CIRBP, NDUFS3, CACNA1C, CCND1, ETFDH, EPO, PDK1, DAXX, PLA2G2A, FXN, MAP2K7, PXN, ADH7, NEIL1, FANCD2, CYC1, ACP1, EIF2B5, VARS1, GH1, ADH5, SDHC, PLAU, CCL3, ABCD1, MRPS23, SELE, ABCB1, MICB, P4HB, AKR1B1, ACE, FMR1, PYCR1, NFE2L1, HRH2, UBC, EIF4E, PRKAA1, PRDX5, H6PD, VASP, FGF7, RCAN1, KEAP1, SOD2, PAK1, TLR4, NCF1, POLR1C, COXFA4, HSPA14, PARP1, PTS, DRD2, TIAL1, CEBPB, AKR1A1, CTSD, CASQ2, LOX, TXN, CYP51A1, CYP24A1, CALR, ACADL, GPX2, COA8, F2, FKBP5, BAG3, PRKAB1, GCDH, NOTCH1, SIRT6, CASP2, SIRT1, CPT1B, ME1, BCL2, MSRA, PPIG, UCP3, GPX8, JUND, HDAC2, S100A8, SYK, HDAC9, NDUFA12, OXT, SLC8A1, ESR1, TFAM, HP, MYH7, CAV1, TRAP1, MAOA, PENK, SUCLA2, ERN1, ATF3, DHCR24, ANG, PSMA7, ARRB1, HSD17B4, HFE, MMP3, NDUFV1, FTL, MRPS2, H2AX, EDNRB, CFLAR, KCNE2, ARNT, RYR1, PSIP1, ELANE, MRPL44, EPX, FDXR, ACHE, MRPS28, PSEN2, DDIT3, SLC6A4, CASP9, PHYH, EME2, AR, TRIM21, VKORC1L1, GSTA2, CYP2E1, MYC, FPGT-TNNI3K, IAPP, GCLC, EDN1, CREBBP, SETX, IL10, CSNK2A1, LBR, BMI1, MSR1, CDK1, ATP13A2, CSF2, PTGS1, HYOU1, GDNF, PRKCB, CYP20A1, BACH1, CAT, BCKDHB, HMOX2, GAD2, POMC, SCN5A, DUSP1, IL12B, APOA1, AIFM1, CRHR1, TF, CAPN3, NR1H2, ADM, TH, PRKCD, FOXO4, SQSTM1, FOXO3, MANF, HSD17B10, PPARD, LPO, PRNP, VDR, GAREM2, HERPUD1, STK39, PDGFB, NUDT5, BBC3, TALDO1, DMD, FOSL1, ECHS1, KCNJ2, F3, SLC7A11, ALKBH2, PLA2G4A, NQO1, ADA, PPARA, NLRX1, NPY, FOS, STK11, NOSTRIN, SMAD2, SCO1, IL3, BCL2A1, ALOX15, GLUL, BLVRB, CS, SYNPO2, TP73, PABPC1, DLG4, LTA, YWHAZ, TXNRD2, KLF4, SLC1A3, SCD, TJP1, SERAC1, ATP5PF, CYP2B6, NDUFS8, TARS2, GSTO1, FYN, PIK3R1, MDM2, COX5A, ATF6, LCAT, MAPK9, ITGB1, FTH1, VARS2, CNR1, HBEGF, MAPKAP1, MT-CO3, OSER1, ENC1, HBB, MRPS14, ERCC8, CCN2, IL1B, HSP90AB1, MAOB, LTF, CYP1B1, MTO1, CASP7, EIF2AK2, REST, SIGMAR1, TACR1, GSTZ1, BCL2L1, TRAF2, COX8A, NDUFS1, EP300, PRDX2, UQCRFS1, AOC3, ACO1, RYR2, DNAH8, ACTA1, SMPD1, NDUFA9, IL1RN, FMO5, OGDH, PCNA, HTRA2, PARK7, HSPA6, BNIP3, PNKP, PPOX, NDUFC2, APOA2, CYP2D6, AKR1C1, STUB1, GPX5, SMAD3, NPPB, ACO2, GUCY1B1, SELENON, ALDH2, PLCG2, MT-CO1, HSPG2, ELN, SERP1, TXNRD1, FAS, NAGLU, CYB5A, DUSP19, ABL1, PRORP, EIF4G1, DNMT1, APOH, KRAS, HADH, ACOX2, NARS2, LYRM4, POLRMT, LONP1, MGST1, NDUFAF1, INSR, XDH, NDUFS6, CALM3, SREBF1, HMGCR, GLUD1, CRP, MRPS25, NDUFAB1, NLRP3, VEGFA, HSPA1B, MAP2K1, TRMT10C, PAH, CRYAA, TERT, GRIA1, ANXA5, AKT2, ERO1A, HIF1A, EDNRA, ANK2, FARS2, PTPN3, CHUK, DNM2, GSTM5, TNFRSF1B, ARG2, MAPK10, UCP2, NTRK2, MAPK13, PTPN6, CRH, AS3MT, GSTM2, CCNA2, PRKD1, PDHA1, FAM120A, CD40LG, TGFB1, NR4A2, TP53INP1, CYB5R3, MIEF2, CYP3A4, ATF2, PRKDC, NFE2L2, ACACA, TIA1, MAP2K2, MTRFR, NDUFA2, CCL2, ACTB, MTFMT, CYP11B2, HADHB, SCO2, COL4A1, S1PR1, CDH5, CLU, ALDH3A1, NCF2, KCNJ11
